Paper: PMC10006411
Gene lists read by software from the paper's tables and supplementary files (Rummagene). Names were converted to human gene symbols, whatever the organism studied; row order is not kept.

Column: 41419_2023_5694_MOESM3_ESM.docx-0-Gene
Caption: GAPDH served as an endogenous control. Primers used in PCR were listed in Table **S3**  Table S3
Genes (7): ATF4, FOS, NRAS, CDKL3, PIK3CB, STAT1, GAPDH
